Gene lists read by software from the paper's tables and supplementary files (Rummagene). Names were converted to human gene symbols, whatever the organism studied; row order is not kept.

Genes (36): ATM ATRX BLM BRCA2 BRCC3 DNA2 EME1 ERCC1 ERCC4 EXO1 FANCD2 FANCF FANCM GEN1 H2AX KAT5 MRE11 PCNA RAD50 RAD51 RAD51AP1 RAD52 RMI1 RMI2 RNF168 RNF8 RPA2 RPA3 SMC1A SMC3 SPO11 UBE2N UIMC1 WRN XRCC2 XRCC3
Column: fmicb-07-00627.nxml--Mammalian
Caption: activated after DSB recognition by DNA damage sensors (e.g., γH2A.X), and signal transducers (e.g., ATM/Tel**1**)  DNA damage checkpoint and homologous recombinantion putative proteins in T. gondii53BP1 BRCA1 MDC1AbraxasATMBard1BLM+BRCA2BRCC36CK2alphaCK2betaCtIPDNA2DNAPdDNAPhEME1ERCC1ERCC4EXO1FANCD2FANCFFANCMGEN1MRE11MUS81/ERCC4Nbs1H2A.XHop2PALB2/FANCNPCNARAD50RAD51RAD51AP1RAD52RAD54RAP80RMI1+RMI2+RNF168RNF8RPA1ARPA2RPA3GIY-YIG_SLX1SLX4 (FANCP)SMC1SMC3SPO11TIP60TOPOIIIUBC13++WRNXRCC2XRCC3ChK1ChK2p53CDC25

Paper: PMC4853372
